Paper: PMC13681393 (part 3 of 3)
Gene lists read by software from the paper's tables and supplementary files (Rummagene). Names were converted to human gene symbols, whatever the organism studied; row order is not kept.

Column: mmc10.xlsx-Cluster0-Unnamed_11
Genes (222): FUNDC2 RAPH1 SLC25A6 CFL2 CCT8 SNU13 KAZN MRPL55 UBE2E3 RUSC1 EI24 TPT1 C12orf57 GPHN PSMD7 SSH2 MDH2 MED10 H3-3B LIN7B GDI2 HINT2 BTF3 KDELR1 GDAP1L1 MSRB2 BAG5 ZCCHC17 MED29 EBNA1BP2 MAP1LC3B TIPRL CD63 EIF1 ZNF638 DCTPP1 MAGED2 CSDE1 EIF3D SSR4 NARS1 RSL24D1 SLC25A3 GOPC MAGI1 PUF60 STRAP TANC2 EIF5 GRHPR IFT27 ANAPC15 RFX7 RAB2A EIF1AX WDR13 NEXMIF TMEM147 MPC1 LAPTM4A TAGLN3 TRMT112 PTPRN2 CRACD RALGPS2 NALF1 ADSL RSL1D1 RAD23A TXN2 TECR TOMM20 MRPS35 DGKI RALA GNAS VAMP2 FAM177A1 PQBP1 MAF1 COPE EEF2 GPR137 CCT4 ATF4 HNRNPA1 ZNF22 RAB39B PRAF2 PPA1 DNAJC15 TMEM205 UBC RAB33A TKT EIF3L DHRS7 HAX1 PSMD13 EIF3H KMT2A LRRC59 CYC1 EIF3I SRRM2 PSMC1 RTRAF EIF2S2 ECHS1 SF3B2 REPS2 TCP1 PSMD2 CDK8 H2AC25 HES6 STOX2 TNRC6B EIF6 MPC2 MCTS1 DYNC1LI2 LCMT1 EIF3G RAB18 LZIC MLF2 EMC4 CIRBP RGS7 TOMM5 CCNI TMED7 PRXL2A EIF4G3 TM7SF2 DPM2 PRELID1 NACAD PHB2 POLR1D EEF1G SELENOM PHAX CCT6A EEF1D HTATSF1 BEND5 CNPY2 WIPI2 SPAG7 GSTP1 SCN3A IFT20 BOD1 ATP5F1A EIF3F ANKS1B PPP1R7 DCTN2 CSNK1E SRP72 NALCN H4C3 PSMD8 RACK1 BUD31 BACC1 ATP5F1B EIF3K CIB2 TEX264 MAPK10 TAF7 COMMD7 ODC1 ATP6V0B STARD3NL PSMB5 MBD5 CYCS TUSC2 SCN2A MRPL54 NBEA TSSC4 ZFAND2A DAD1 ARL16 IDH3G PSMC3 PSMB1 DHPS NDUFS4 NCBP2 ANK3 MED8 MAGEF1 GABRB3 MAP2K2 ERP29 ERC2 DNAJC7 RABAC1 ESD PSMD12 DGUOK AURKAIP1 PSMC6 PTPRJ BRI3 TARS1 SSRP1 DDAH2 HNRNPR IGBP1 CAMLG OCIAD1 POTEF NPDC1 MAML3 CTNND2

Column: mmc10.xlsx-Cluster1-Table_S9_Gene_members_of_WGCNA_modules_identified_in_clusters_0_1_and_2_related_to_Figure_6
Genes (94): GLA FNDC3A POC1B ZNF540 RADX TTC19 RALGAPA1 ATP1B3 SYAP1 TNR STAT3 ZNF141 PGAP1 LRRC49 SLC7A5 ZNF10 GRB10 USP36 CPE NIM1K RABGEF1 SCLT1 WDR37 SIK3 ZNF571 CLK1 NAF1 SGIP1 CCDC138 NR4A3 KLHL5 DGKK ZFP30 BTAF1 SNAP25 LRRC4 PDE10A TMEM184C FEZ2 TSC22D2 USP15 ZNF331 HMCES ARL13B FBXO10 ARIH1 HOMER1 AHI1 JOSD1 RUBCN RANBP2 SIK2 GNAO1 RHOQ TP53BP1 ESYT2 SLC2A3 CCNH PTPRJ TPM4 PCNX4 PRMT9 TMEM62 ZNF184 JAM3 GOLPH3 KLHL15 NAMPT ETV3 ELL2 CHD1 WHRN TFRC ALG13 REL STON2 DUSP16 ELOVL5 CRY1 SLC6A17 TSPYL2 DNAJC27 CFAP210 TRIM26 CMIP ZDBF2 RLF WDR45B CAST FN3K NARS2 ZBTB21 MTX2 CPEB4

Column: mmc10.xlsx-Cluster1-Unnamed_1
Genes (432): ZNF33A ASCC3 CASC3 STRIP1 CDKAL1 USP47 CLIP1 FUBP3 ANKFY1 CORO1C MBOAT2 ANK2 TAF4 ATF3 NOL4 BMAL2 UXS1 NCOA1 SHPRH LPGAT1 PSPC1 ANKRD23 GGA3 CDK19 LARP6 GARNL3 TBC1D19 SMURF2 RYK DYNLT3 EP400 SIMC1 ZNF148 CDC42BPA SCG2 CHSY1 PIGU ZNF618 MOB1B PDGFC MEGF9 DROSHA RHOBTB2 HACE1 CDC16 IGF2R SLC22A15 TMEM131 UBAC2 GDAP2 TMEM164 ACBD6 BICRAL AFDN HELZ USP24 NDUFA9 ATXN3 TET1 TFDP2 FCHO2 TNRC6B RABGAP1 YAF2 ZFP14 PSMD5 TACC2 MGA PIK3CB ZNF133 FAM185A ZNF318 MACO1 KMT5B ZFAND2A DIS3L2 SAMD3 DOP1B ROCK2 DPP8 CAMSAP1 TRPC4AP STOX2 WDR33 ZNF652 FBRSL1 ASB3 SLC38A9 SNX30 CNTN6 SLC22A17 PAXBP1 METRN SPG11 ELMOD1 USP49 CHD8 LIPA TTC13 GALNT10 HERC2 ITGB1 CAPRIN2 SIPA1L2 TMEM44 DYRK1A CDC25B SPAST ZNF33B ATF6 ZNF345 PRRC2B KIAA0753 MARK4 SLC23A2 ICE1 STXBP4 SPIN3 ANKRD44 CBR4 CSRNP3 NECAB2 PARP16 USP4 ACIN1 OSER1 SPIDR TMEM38A MAP4K4 DLGAP2 OPHN1 CAMKV ZNF292 CUL5 YLPM1 USP6NL FBXW4 SMG7 PPP2R5C DOCK7 PHF10 FARS2 ARNT2 ZMYM4 SLC8A1 HMGCLL1 NAALADL2 PDS5A ABLIM1 DRC8 ABL2 KLF7 ZNF91 MCU MAP3K7 MRTFB WRN ASTN1 RBM41 LANCL2 SLAIN2 UQCC1 RAD18 GDAP1 ARL6IP6 POLA1 MAPK4 SMPD3 ETV6 BCKDHB FMNL2 NEDD4L YEATS2 DST DPY19L3 NEO1 PREP GPR161 NSD2 KIF13A PICALM MDM4 ZNF532 DHRSX AFG2A EPB41 CORO2B RNF38 TRPC1 GRIN2B ZNF546 ZNF286A VASH1 STXBP5 PSAP TRAPPC8 AMBRA1 EPN2 CENPP TSPAN14 CHD6 MTERF1 CCSER2 RIF1 AK9 OXNAD1 ZNF37A AFG1L PIP5K1A PPP1R1A PHKB ANKRD10 RNF24 ARB2A RIC1 RFX7 PGBD1 SHLD2 SH3PXD2B DPH6 TTC14 SWT1 DENND2A MTMR1 ZNF589 G2E3 FYN UHRF2 ST8SIA2 BAHCC1 ATE1 DCAKD ERCC6L2 STAU2 KIDINS220 ZNF300 TMEM135 SLC49A4 PRKRIP1 NEK11 MTF2 ADNP MAST2 PHC2 ARHGEF12 NUP93 PACS1 MTOR TCAIM RFX2 RNF144A NUP214 CATSPERG USPL1 ZNF84 EPM2A IGF2BP3 SCAF4 REXO2 PKP4 SMAD2 VPS50 ZNF25 SESN1 ZNF337 MAPK8IP1 SARM1 KANSL3 CUL4A SLC25A12 XXYLT1 WDR19 AKAP9 ZNF445 CRTC1 BOLA3 POTEF GRIP2 KIAA0825 SERGEF LDAH AVL9 GOLGA4 ARHGAP12 CDIN1 ZNF71 VGF POMGNT2 MYO1D MYH10 MARCHF5 LMBRD1 MIB1 SLC35E3 EXOC2 RFLNA ZNF730 IGF1R PPP6R3 ZFP37 MAML2 WAC GNB1 SDCCAG8 TFCP2 TTC39C HERPUD2 SCMH1 RB1 TMCC1 GPR162 XRN1 PTPN12 RNF180 EPC1 AUH CHD9 EPC2 TSEN2 PDS5B ZNF583 PPCDC ZNF197 CDC42BPB ROCK1 WDR70 METTL16 PTPRM PAK5 MSH2 KDM5A SLC4A7 CCDC92 VPS35L PALS1 FAM20B BPTF DYNC2H1 FAM222B FRS2 MARK3 VPS8 DTNA CELF1 RAD54L2 AGO4 MARCHF7 ABCC5 EWSR1 ST3GAL3 DMWD RNF13 CNTRL ZNF146 KAT6A ATP1B2 N4BP2 APAF1 SOS2 KAT6B SYT14 KPNA3 ARMC9 HECW1 EYA3 MTCL2 ARID1A LIMS1 GSTCD ZEB1 SNX19 USP25 TAB2 GALK2 LCORL R3HCC1L ZNF678 PARD6G ATG10 NCAM1 SMARCC1 PTPDC1 DOCK4 SLC16A2 HFM1 HERC4 TBC1D22A WDFY3 RAPGEF6 ELP2 XKR7 PTPRG PPFIA1 LSM14A RASA2 APPBP2 DHX9 CLU CEP170 GADD45G CACNB4 MAD1L1 RNASET2 RUVBL2 HEXA CTNND2 KIAA0319L RBM26 SLF2 METTL6 MTMR2 TMEM260 L2HGDH CPSF6 SPIRE1 EPHB1 CRADD LBR HECW2 KIAA0232 PGBD5 CAPN7 CAMK1 EXT2 MAP2K4 PHKG2 DENND6A STRN3 APP CHN1 SLC4A8 GPBP1L1

Column: mmc10.xlsx-Cluster1-Unnamed_2
Genes (377): SAMD4A STK32A KIF21B PRKG1 DLG5 NAV3 PLCXD3 ZC3H12C CDH13 ZNF521 ST8SIA1 SHB IGFBPL1 KCNQ3 PCDH10 SLC25A29 SSTR2 MFSD11 EPS8 BTBD3 SCN2A SHISA9 SORCS1 CUX2 ZFHX4 DHCR24 PTPRZ1 NEBL PDE1C POLE4 PLXDC2 SNX10 SLC7A8 CDH23 MEST UBE2E1 GABRG1 SV2C THSD7B STARD4 ZFHX2 FAM78B EFNB2 FRMD4B PLPPR4 LRP1B PLPPR1 RBMS3 TLE4 ATL1 SEZ6L LSS PAWR PTPRE ZNF385D C8orf34 MAF VCL NRSN1 FLRT2 ZBTB35 SRGAP2B MAGEL2 TUBA1C HYCC1 RIT2 CSMD2 C14orf132 OPRM1 SCN7A GPR158 GABRB2 ACADSB PCDH11Y SLIT3 B3GALT2 BEND7 SGK1 POU3F1 ENDOD1 SIAH3 PCYOX1 GLRA2 PHF14 GRK3 MTUS2 PRKACB MARK1 EFR3B NUAK1 XYLB ANO5 UTRN RAB6A CASD1 FSTL4 VCAN SERTAD4 ACLY GPM6A MAP3K1 ZSCAN18 NFIA ZNRF2 RDH11 KIF5C EDIL3 TRAK2 KCNK3 GALNT2 ALDH7A1 CDC73 GRIN3A RYBP PCDH15 CHST2 TPD52 LGR4 DKK3 ANKRD50 SNCAIP TLE3 ERICH1 EPHB6 NETO1 WNT5B MACROD2 TENM3 FAR2 MID1 CLVS1 DHCR7 BMAL1 KPNA2 RGMA DACH1 CTNNA1 LZTS1 SERPINI1 RPN2 DGKI EPHA4 ARHGAP24 HECA JADE1 FAM184B CEP19 ANKRD6 RTN3 C4orf33 IGSF3 PIP4K2A MAP4K5 UNC13A KCNK10 CSNK1G1 CELF2 IRX3 MOSMO NCOA3 KCNB2 ATAT1 SYT10 FGFR1 KCNJ6 LHFPL3 PPP2R2B LRRN1 RGL1 RNF157 TSHZ3 PCDH19 PAG1 FIGNL1 ARGLU1 ROBO1 DLC1 INSIG2 TMEM132B CHD7 GRM8 CUL4B STAC NIN NUDT4 NCAM2 MTA3 KCNK9 CCSER1 TMEM65 RPH3A SUSD6 LHFPL6 ARHGAP20 SLC35F1 PHACTR2 RORA PLD5 RAI2 OLFM1 C12orf75 BICD1 ELOVL6 PCMTD1 HSPA12A MDK PCDHA12 TRHDE MGAT5 TMEM266 ADARB1 SEPTIN6 ZBTB16 PCSK1 OGFRL1 LMO3 CNGB1 SELENOI RNF175 ANO6 SH3BGRL2 DIPK1A FGF12 ICA1 ADRA1A RIMBP2 KIRREL1 LCA5 IL1RAPL2 PSD3 RBBP4 SERINC3 ADD3 PHYHIPL INSIG1 MEIS2 TENM1 HDAC4 ACVR2A CSNK1G3 PCGF5 ANKRD55 IRS2 ABRACL GFOD1 KLHL1 ZNF385B EML4 PKNOX2 GRIN2A CDH8 CBL PLAGL1 SEMA5A GRIP1 ADIPOR2 KIF16B PPP2R2C SPOCK1 PDE8B ABAT DCHS2 SPOCK2 KLF6 TSPAN18 RNF217 SMAD5 RRAS2 RALY TAC1 NOVA1 NDST3 ZFHX3 KAT2B IGSF10 ZNF536 ZBTB7C FZD3 GRIK2 PRICKLE2 SCD SLC12A2 MACROH2A2 LRRN3 SHF SHTN1 MXRA7 FLRT3 CHODL BRINP1 SIAH2 CRTAC1 RBFOX3 KCNQ5 ONECUT1 DGKH VWC2L CCND2 GTF2B NR3C1 TCF12 KCTD16 MAP7 STX12 CHPT1 GPR155 GPM6B COG6 AFF2 ZNF804B IFT57 FDFT1 RHOBTB3 TNFRSF21 SLC2A11 MED12L PTCHD4 TBC1D9 HS6ST2 POU2F2 RGS2 MDGA2 PEAK1 GRID2 TSPAN9 RIPOR2 DSCAML1 SESTD1 LDLR CCDC186 GAD2 TMEM232 NDST4 CNR1 EPCAM CLCN3 MAPKAPK2 SKAP2 CDH11 LMO4 PITPNC1 CD47 DUOX1 RBMS1 ADGRG1 ARK2C PTPRR DNAJC1 SRGAP2C EPHA5 DIO3 CHSY3 SOX1 RNF152 TRERF1 FGF14 KCNIP1 ELP4 NSG2 NUMA1 TOX3 ONECUT3 EFCAB11 RCAN2 ST18 FRMPD3 KIAA0319 AMER2 ZNF608 EIF4E3 DUSP4 NOS1AP ZDHHC14 NFE2L1 RNF150 NPAS3 SCFD2

Column: mmc10.xlsx-Cluster1-Unnamed_3
Genes (246): BUB3 TM9SF2 LHFPL2 ABHD5 GRM3 MTUS1 PPP1R21 PHLDA1 SLC7A14 UPP1 PALM2AKAP2 MEIS1 LRRC4C ARHGAP26 VGLL4 MPDZ ST6GALNAC3 TSPAN2 RICTOR LPIN1 CARS1 SYBU PLCL2 CEMIP2 TGFB2 TAC3 DOC2B STK32B EGFR KCNIP4 IDH1 HDAC9 NECTIN3 COL25A1 SERINC5 LAPTM4A VIM SLC25A27 MYT1L FOSB TRIM67 LTBP1 GSE1 LRRTM4 CAMK4 MGAT5B NCKAP5 SLIT2 REEP1 SPATA6 RASGRF2 SH3GL2 NTRK3 BTG2 NT5DC3 PLXNA2 FOXN2 PPP3CA TMEM131L SOCS2 FOSL2 NUP205 PDE4DIP TRPM3 TJP1 SLC6A1 GRID1 RASA3 NAALAD2 ELAVL2 ID2 KATNAL1 AFF3 MSRA NELL1 STX2 TLK1 ULK4 LYPD1 IRX5 MEF2C KCNH5 STK10 KSR1 PROX1 CEP85L ID4 TANK PXYLP1 UNC5C GALNTL6 IL1RAPL1 ZFPM2 MYRIP TUNAR PTPRK LUZP2 CACNA1G PPP1R17 NTNG1 TMEM196 HIVEP2 ITGBL1 B3GAT2 SEMA6D CNTN1 RIN2 KCNMA1 RPRD1A DYNC1I1 GLYATL2 MAGI3 CNTLN EGR1 ZNF704 SORCS3 FERMT2 CHD3 DDAH1 MARCHF3 AKAP13 DACT1 GRM5 HPCAL1 AGPS PPP3CC SLCO3A1 DSEL LRRC3B PLEKHA8 ENTREP2 ZMAT4 NGEF GRIA4 MARCHF11 ASAP1 ANKRD13C OPCML NAV1 JAK1 CA10 NCALD DNM3 ADAMTSL1 UBL3 THSD7A SCML1 HTR2C PDZD2 CCDC85A RYR2 SEMA6A DOCK9 NRP1 PLEKHA5 SDK1 HECTD2 C1GALT1 AP3B1 SOX5 ARHGAP21 GLRA3 FBXW7 LRFN5 HUWE1 PXDNL HMX3 SHC4 TRIM2 GPC5 IER2 CALB1 GABRB1 KCND2 ATP8A2 MARCHF1 BCL11B WLS TNIK FJX1 C1orf21 RNF19A BRINP3 CBFB SPON1 ELAPOR1 TIPARP CCDC171 PRMT8 CDH20 OSBPL9 RASGRF1 TOP6BL PDE4B ST6GAL2 LIMCH1 NCOA7 SYT13 TEAD1 EGR4 JAZF1 ZNF83 JUNB LRRC8D CDC42SE2 FNDC3B BNC2 HADH SPTBN1 SAMD11 KCNMB2 KIRREL3 LDLRAD3 FKBP14 RARB SDK2 CDKL1 RETREG1 GPRIN3 CAP2 EPHA7 C11orf96 TCF4 FSD1L SLC35F3 CD99L2 CCDC50 NPAS4 LHPP ST6GALNAC5 FOS ARFGEF1 SGMS1 LPP RASD1 MTDH APPL2 MPZL1 PCLO NLN SSX2IP SYNGAP1 ZMIZ1 NR4A1 MB21D2 IL17RD

Column: mmc10.xlsx-Cluster1-Unnamed_4
Genes (29): HIVEP1 VAV3 HSPA4L PRKD1 SULF2 SLC2A13 KLF3 PAM CLVS2 REDIC1 DLGAP1 SHISAL2B CWC27 ENOX1 NRG1 OLFM3 DIPK2A RAP2A ADARB2 NECAB1 SRRM4 CACNA2D3 RAPGEF5 ST8SIA6 SREK1IP1 LRTM1 GRIA3 EBF3 ARID5B

Column: mmc10.xlsx-Cluster1-Unnamed_5
Genes (67): ZMYND8 ZNF883 PHF3 SPINK5 OGA TBC1D5 AGBL4 MTG1 CDKN1C ZNF248 ZNF471 ARPP21 SANBR NR4A2 SLCO1A2 FSIP2 TMEM132D DSCAM TMEM59L PPA2 GABRA3 ZNF44 SYT3 KHDRBS2 C19orf25 ZNF69 GNG2 CACNG8 PCDHGB6 TCF25 ZNF439 ATF7IP PUS7L VSTM2B ATP6V0A1 AJAP1 IGSF1 JMJD1C ZNF667 MAP2 ADAM23 OXSR1 PPP1R9A CHLSN TNKS2 CNTN4 LRRC4B PTBP3 DPP6 JAKMIP2 PPP4R3A NR2F2 PCDHB2 RBM39 EMC10 SHISA6 TAFA5 KCNC3 KIF3B ATP6AP1 UVRAG RPRM NTS SHANK1 PTPRN2 ZNF568 KITLG

Column: mmc10.xlsx-Cluster1-Unnamed_6
Genes (66): CITED2 CACNA1B ATP11B GRM7 XKR4 SEMA3A NAV2 SST TTLL5 DMD NBAS GALNT14 MLLT10 ZNF710 CAMK1D APBB2 MBNL2 PCDH9 CADM2 MAFB BRINP2 PLXNA4 MAP3K9 BTG3 RAP1A NBEAL1 SH3D19 EML5 BAZ2B RIMS2 BLTP1 WWOX RALYL SLC44A1 PPM1E AMPH ANO10 FHOD3 GALNT17 UBE4B MPP7 SETBP1 ERC1 RIMS1 DENND4A SRGAP2 TIAM1 FOXN3 CEP112 TMEM108 EVI5 NKAIN2 XPR1 SOS1 PTPRT XYLT1 PARD3B NRG2 LRRN2 ZSWIM6 PRKCG ATP8A1 SREBF2 CAMSAP2 IQGAP1 ADK

Column: mmc10.xlsx-Cluster1-Unnamed_7
Genes (155): UNC13B SEMA3E CSMD3 CADM1 FRMPD4 DDX39B PELI1 DPYD BMPER TRIM36 HS3ST5 TACR3 KCNN2 ESRRG SYT1 TGFBR1 RASSF8 CDH10 FAM174A ASPH KCNH8 SCML4 SH3RF3 GNAL PLPPR5 PAK1 PAX6 CDH12 DOCK5 PAK3 CHCHD10 SYNE1 SIX3 SPAG16 PWWP2A PLCL1 PLXNC1 FRAS1 KCNC2 MMP16 SFMBT2 C15orf61 NKAIN3 UBTD2 GABRA4 PCDH7 ZDHHC2 TAFA1 MAP2K5 PPP4R4 CLSTN3 EPHA6 PDCD4 ADCY8 GUCY1A2 SPOCK3 SDC2 DPYSL5 NRCAM IQCJ-SCHIP1 ABCA5 UBE2E2 ATP1A3 SSBP2 BACH2 ERBB4 NTM TRIM24 CADPS SGCD PCSK2 ST8SIA5 CDH18 CDH6 PHACTR1 SP8 POU6F2 NTRK2 KCNH1 SLC38A2 DGKB LRRTM3 SLC35F4 AFAP1 CLEC11A ATP2B2 ENC1 FAM107B PCDH17 TSHZ2 STXBP5L SAMD12 DOCK11 NXPH1 ZBTB20 EPHA3 BDH1 PARD3 CPNE4 SCN9A FAM3C GABRA2 HS3ST4 CACNB2 SOX11 CAMK2D CLSTN2 FGF13 DRD2 ZEB2 L3MBTL4 MYO16 ITGA6 INPP4B RBFOX1 ST8SIA4 CPEB2 HAP1 MICU1 TOX2 HCN1 CARMIL1 TMEM47 AIM2 CDH7 RUNX1T1 TBC1D4 CPNE3 SPHKAP CILK1 DCDC1 EXT1 NRP2 PRICKLE1 AGPAT5 TSLIG3B DPP10 CADPS2 VSNL1 TRPC5 ALCAM CNTN5 SLC18A2 NLGN1 RFTN1 TMEFF1 DNER KLHL29 PLK2 TBL1X TNPO1 ZNF462 MEGF11 CALD1 FUT9

Column: mmc10.xlsx-Cluster1-Unnamed_9
Genes (167): SNRPN PBX3 QTMAN CRABP1 SASH1 VSTM2A DLG1 EYS SUSD4 AKAP12 GLCCI1 NRIP1 GPR149 GABRG3 MTCL1 RNF220 MBNL1 VWC2 TRPS1 CNTNAP2 PKIB LRATD1 HSPA5 SRGAP3 FAT1 SYNPR ACSL3 SYN3 CASK LIN28B SLC24A2 SNTG1 FRMD3 SLC1A2 GLS PEX5L TMEM117 ZPBP FAT3 PDXK LRMDA ALK GRIK1 CLIC4 DR1 ADCY2 MYT1 CALB2 HUNK CCDC148 ARHGAP28 SLCO5A1 SYT6 WDR41 SLITRK1 PCDH11X ETS2 ME1 AK5 ZNF516 P2RY14 KDM5B ST6GAL1 RIMS3 RAB3C ATP2B1 MVD MAN1A1 ACAT2 GNAQ KCTD8 TMF1 GRIA2 PNPLA3 THY1 YPEL1 SYT4 TMCC3 APBA1 KIAA1549L CHGB MLLT3 ANKS1B TRIM9 SYT17 WASF3 SRGAP1 CYP51A1 GRIK3 MSMO1 NEGR1 SMARCAD1 NHS ADGRL2 DOK6 GFRA1 ALDOC SPRED1 TIMP3 ASXL3 ELOVL4 EPB41L3 COPG2 OXR1 FAIM2 B3GLCT KCTD1 FOXO1 SNCG DAAM1 C21orf91 MFHAS1 TNNT1 GUCY1B1 RAB3B HS6ST3 STXBP1 WASF1 LDB2 PDE4D TTLL7 RDX HMGCS1 MAN1C1 WDR17 POU2F1 LSAMP TENM4 ATP11C KHDRBS3 UGP2 TAFA2 SNCA ELMO1 CERS6 CSGALNACT1 RORB KRT222 RASGEF1B MAP1A SQLE DOK5 TMEFF2 DLG2 FAM171B HMGCR MAGI1 ACSL4 FGD6 GAB2 LIN7A ZCCHC12 APLP2 SAMD5 TMTC1 CHRM3 ENOX2 ZNF124 GABRG2 VAT1L CDH2 KCNN3 NYAP2 SLC9A9 GAD1 TRMT9B ZNF814

Column: mmc10.xlsx-Cluster2-Table_S9_Gene_members_of_WGCNA_modules_identified_in_clusters_0_1_and_2_related_to_Figure_6
Genes (136): RNF19A GABRB1 EBF3 FLRT2 TLE1 KCTD8 TMEFF2 SHB PRMT8 PRKAA2 ADAMTS18 NUMB LRP1B SIAH3 FSTL5 WLS GLRA3 PRKAG2 ADARB2 ELL2 JPH4 POU6F2 ALDH7A1 SH3RF1 GPR19 KCNC2 EDIL3 RBMS1 KCNK1 ZFHX3 SHISAL2B PCDH15 DOK6 HS3ST5 CCND2 DIRAS2 PTPRZ1 KLHL13 TGFB2 GLA POU3F1 MARCHF1 MMP17 RADX PLK2 EPB41L4A AK5 FOXP2 COL25A1 BMERB1 CSRNP3 SIPA1L1 PCDH10 PBX3 ONECUT3 TLK1 MARCHF11 CTBP2 RYR2 POU2F2 SPHKAP MMD2 DGKB IGSF10 RGS6 C4orf33 CDH18 ZFHX4 CAST ALCAM PCSK5 MEF2C ROBO2 IRS2 NR4A3 ANKRD55 CNR1 CDC73 CELF4 ZNF385B GABRA4 CHODL PGAP1 GRID2 TAC1 GABRG1 DOCK10 NYAP2 CNGB1 SCG3 PDCD4 SLC2A3 CREM KITLG LDB2 ONECUT1 IGFBPL1 NCALD SULF2 PRR16 PTPRE MGAT4C BRINP3 ST18 CALB1 RUBCN RUNX1T1 SLC35F3 PCSK1 LRRC3B ZNF331 NOVA1 SORCS1 NKAIN3 SESTD1 TSHZ1 GRIK2 PIK3R3 LRFN5 SDCBP PCSK2 CDH7 EPB41L3 SV2C ZNF804B DIPK2A AFF2 BMPER SEMA3E LMO1 PTCHD4 ZFHX2 C3orf70 KCNH5 JADE1 CIT

Column: mmc10.xlsx-Cluster2-Unnamed_1
Genes (103): PTN NPAS3 KIDINS220 C21orf91 NECAB1 TRAK2 NTS ALK DOK5 RGMA KCNH7 MID1 NDST3 NETO2 IRX3 RYBP TLE4 CEP126 EPS15 PROX1 RARB DMD ST8SIA6 HS6ST3 NKAIN3 TCF4 PPFIBP1 BTBD3 RAB31 FLRT3 SSTR2 HPCAL1 CXXC4 WIPF3 ATCAY RBFOX1 MAGEL2 OGFRL1 SEC24D FOXO3 NCOA3 RNF220 PLD5 LYRM2 ZBTB16 BEND7 OLFM3 MAL2 SYNE2 MAPKAPK2 PTPRK RPH3A TMEM47 NAALAD2 EGFR SETBP1 RAB3IP HMGCS1 CRTAC1 B3GAT2 SPTBN1 SKAP2 GRIA3 HMX3 HAP1 FAM107B PCDH11Y PCDH17 C1GALT1 CCDC122 B3GALT2 CDH20 SSX2IP STK32A TSHZ2 ZMYND8 SYT4 NFIA SCG2 GNAL ICA1 LRRN3 LHFPL2 STX12 NLN RFTN1 IL1RAPL2 TSPAN9 PLCXD3 SERTAD4 BNC2 KCNMB4 KLHL5 CA10 SYT13 MYO1B ENOX1 LEMD1 MAST4 NCR3LG1 EPHA4 ARID5B PHF14

Column: mmc10.xlsx-Cluster2-Unnamed_3
Genes (47): CAND1 SRSF10 GABRA2 PANX1 DBNL LRPPRC GRIN3A FAT1 KHDRBS2 ZNF667 SLC12A5 SIDT1 SYT3 TCEAL6 FBXO21 SLCO1A2 ZNF44 ISLR2 CNTN4 EMC10 DPP6 KIAA1191 TAFA5 ZNF471 PCDHGB6 ZNF439 PCDHB2 ZNF69 SPAST SHISA6 TMEM132D BCAT1 NDRG3 LRRC4B ZNF248 ENDOD1 CNTFR PSMD1 SHANK1 ZNF883 NBR1 UBQLN4 CNTN6 KCNC3 SYBU GALC CLEC11A
